Paper: PMC9494812 (part 7 of 7)
Source: Rummagene, which extracts columns of genes from supplementary tables. Genes are given as human symbols even where the study used another organism, and not in the table's order.

Column: 40478_2022_Article_1414.nxml--genes
Caption: β2MRPL13RPL27GFAPMAP2OLIG2PAX6SOX2ß3-Tub
Genes (7): GFAP MAP2 OLIG2 PAX6 RPL13 RPL27 SOX2

Column: 40478_2022_1414_MOESM12_ESM.xlsx-Kinase_Substrate_Axonal-Kinase_Gene; 40478_2022_1414_MOESM12_ESM.xlsx-Kinase_Scores_Axonal-Kinase_Gene
Caption: kinases involved in the phosphoprotein changes triggered by injury (Fig. 5G and Additional file **12**)  Additional file 12: Table S3. Kinase analysis results
Genes (40): AKT1 AURKB CAMK1 CAMK2A CAMK4 CDK1 CDK2 CDK5 CLK1 CSNK1A1 CSNK1D CSNK1E CSNK2A1 CSNK2A2 DAPK3 GRK2 GSK3A GSK3B MAP2K1 MAP2K4 MAP2K7 MAPK1 MAPK11 MAPK12 MAPK13 MAPK14 MAPK3 MAPK8 MARK4 NEK2 PAK1 PAK2 PRKACA PRKCA PRKCB PRKCZ PRKG2 ROCK1 ROCK2 TRPM6

Column: 40478_2022_1414_MOESM12_ESM.xlsx-Kinase_Substrate_Axonal-Substrate_Gene
Caption: kinases involved in the phosphoprotein changes triggered by injury (Fig. 5G and Additional file **12**)  Additional file 12: Table S3. Kinase analysis results
Genes (41): ADD3 APC ATL2 BIN1 BUD13 CTNND1 DPYSL2 EBAG9 EEF1D EIF4ENIF1 EIF4G3 EMD FYTTD1 GPSM1 HNRNPM KCTD12 MAP1B MYH10 NEFM NHERF1 PACS1 PAK2 PIKFYVE RPLP1 RTN4 SASH1 SH3KBP1 SIN3A SMAP2 SMC4 SNAP91 SORBS3 SPTBN1 SRRM1 STMN3 STRN SVIL TANC2 TRAF2 TRAPPC10 ZYX

Column: 40478_2022_1414_MOESM12_ESM.xlsx-Kinase_Substrate_Neuronal-Kinase_Gene; 40478_2022_1414_MOESM12_ESM.xlsx-Kinase_Scores_Neuronal-Kinase_Gene
Caption: kinases involved in the phosphoprotein changes triggered by injury (Fig. 5G and Additional file **12**)  Additional file 12: Table S3. Kinase analysis results
Genes (114): ACVR2B AKT1 AKT2 AKT3 ARAF ATR AURKA AURKB BLK BMX BTK CAMK1 CAMK2A CAMK2G CAMK4 CDK1 CDK14 CDK2 CDK5 CDK6 CHUK CLK1 CSNK1A1 CSNK1D CSNK1E CSNK2A1 CSNK2A2 DAPK3 DMPK EIF2AK2 FGR FYN GRK2 GSK3A GSK3B HCK HIPK1 HIPK2 IKBKB IRAK1 ITK LATS1 LCK LIMK1 LIMK2 LYN MAP2K1 MAP2K2 MAP2K4 MAP2K5 MAP2K6 MAP4K4 MAPK1 MAPK10 MAPK11 MAPK12 MAPK13 MAPK14 MAPK3 MAPK7 MAPK8 MAPK9 MARK1 MARK3 MARK4 MTOR NEK1 NEK2 NEK4 NEK6 NLK PAK1 PAK2 PAK3 PAK4 PAK5 PAK6 PDK1 PIM1 PLK1 PLK2 PLK4 PRKAA1 PRKAA2 PRKACA PRKCA PRKCB PRKCD PRKCE PRKCG PRKCH PRKCI PRKCQ PRKCZ PRKD1 PRKDC PRKG1 PRKG2 PTK6 RAF1 ROCK1 ROCK2 RPS6KA2 RPS6KA3 SGK1 SRRM1 STK38 TEC TESK1 TGFBR2 TNIK TTK TXK YES1

Column: 40478_2022_1414_MOESM12_ESM.xlsx-Kinase_Substrate_Neuronal-Substrate_Gene
Caption: kinases involved in the phosphoprotein changes triggered by injury (Fig. 5G and Additional file **12**)  Additional file 12: Table S3. Kinase analysis results
Genes (119): ADD3 AKAP12 AKT1S1 AMPD2 ANKS1A ARFGAP2 ARHGAP21 BAG3 BCLAF1 BUD13 C11orf58 CAMSAP1 CBL CEP170 CFL1 CRMP1 CSNK1D CTNNB1 CTNND1 CTNND2 CXADR DAXX DPYSL2 DPYSL3 DYNC1LI2 EBAG9 EIF2S2 EIF4G3 EPB41L3 EPS15L1 FASN FBXL20 FCHO2 G3BP2 GATAD2B GFPT1 GORASP2 GPRIN1 GSK3A GTPBP1 HNRNPM HUWE1 ILKAP IRS2 KIF1A KLC2 LIMCH1 LYST MAP1B MAP2 MAP2K2 MAP4 MAP7D1 MICALL1 MTMR3 NAP1L4 NEFM NEK1 NES NF1 NOS1AP NPM1 NUCKS1 NUFIP2 PAK1 PALM PLEKHO2 POGZ POLDIP3 PPIL4 PPP1R2 PRKAB2 PRKRA PSMA5 RAF1 RBM17 RBM8A RRAGC RTN4 SACS SAFB SAMD4B SASH1 SCN2A SCRIB SEC31A SGIP1 SIN3A SLC1A3 SLC1A4 SLK SMAP2 SMARCA5 SMARCC2 SNAPIN SNX1 SORBS3 SPAST SRGAP3 SRRM2 STAT3 STMN3 SVIL TANC2 TERF2 TGS1 TOMM22 TP53BP1 TRA2A TRAPPC10 UBE2O UCHL3 USP10 USP8 WRAP53 YAP1 ZCCHC8 ZEB1 ZZEF1
